Paper: PMC11100499
Gene lists read by software from the paper's tables and supplementary files (Rummagene). Names were converted to human gene symbols, whatever the organism studied; row order is not kept.

Column: jir-17-2897.nxml-Table_1-Cellular_Molecules
Genes (15): CCL2, CCL20, CCL25, CCL7, CCL8, CX3CR1, ELMO1, FPR1, ICAM1, MADCAM1, MSMP, NOD2, TLR9, TNFSF18, TRIM33
